Paper: PMC8024412
Gene lists read by software from the paper's tables and supplementary files (Rummagene). Names were converted to human gene symbols, whatever the organism studied; row order is not kept.

Column: nihms-1632297.nxml--Biomarker
Caption: Prospective associations between baseline biomarkers and incident hypertension are in **Table 4**  Hazard ratio and 95% CI for incident HTN (195 cases) in the OsteoPerio Study (N=471)CRPIL-2IL-4IL-6IL-8TNF-αMCP-1LeptinIL-10Adiponectin
Genes (6): IL10, CRP, IL4, IL6, CCL2, IL2
